Source: Rummagene, which extracts columns of genes from supplementary tables. Genes are given as human symbols even where the study used another organism, and not in the table's order.

Genes (600): AGL, ZNF106, KCTD11, PSTPIP2, SOX6, TMEM68, AP2M1, KLHL40, RAB27A, CALCB, PLEKHA4, SIX1, AKAP6, PRSS35, MYH2, MLLT3, FMOD, TRPC4, RASSF4, PDE2A, PGM5, SCN4A, PEAR1, FNDC5, KCNE4, SRL, CASQ2, NCR3LG1, VCAM1, MX1, PTGS2, EXO5, ACTN2, SEMA3A, MRC1, ZBTB7C, HJV, NUDT10, MMP24OS, TMEM150C, PALM3, SERPINE1, MGLL, MARCKS, DES, TRIM72, CDKN2B, PRKCZ, MYMK, FGD5, MB, IFI6, ITGA9, CAPN11, VASH2, MBD6, ZSWIM4, SOD2, MYO5B, CSRP3, ABLIM2, ACTG2, MMP1, KLF5, IL6, SST, ITGA6, TSLIG3A, ANK1, ZNF608, PLOD3, BTG2, RAB6B, VPS36, WSCD1, TRIM55, PTX3, JAG2, MCAM, CAP2, GAB2, EPHB3, CDV3, GPRC5C, ATP2A1, MT2A, NTNG2, ANKRD2, SLC16A3, RGS14, GABRA3, PLAUR, SMYD1, NGF, MYOM2, RYR1, ZBTB8B, LRRC4, MLIP, NFKBIA, KCNA7, OBSCN, LZTS1, PKIA, JAM3, TP63, ALS2CL, IGFBP3, MARCKSL1, NKD1, RXFP2, PTGIS, PTHLH, CFB, PLIN2, ASAP2, MGAT5B, KCNQ4, RAB39B, THBS4, VWA5A, ARHGAP36, ACVR1B, CDK5R1, HSPB8, UPP1, RBCK1, MRLN, GRAMD1B, SRPK3, MYF6, SPRN, MRAS, MXRA8, CARNS1, MYBPH, SYT11, AIF1L, INPP4B, ZC3H12A, GJD4, ANGPTL1, VXN, ESM1, MYOT, SAP25, SCN3B, SELENOP, INHBA, MGP, TGFBI, KCTD12, CBFB, PSAP, SPEM1, CECR2, CKM, SDC4, SOX8, GJA5, FAM171A2, MYOM1, COXFA4L2, ST8SIA2, CHRNA1, PODN, CPED1, CEP170B, TNFSF13, RRAD, SLC27A5, ALDH1A3, GAS2L2, KLHL30, CACNG6, FTO, SLC39A14, PPFIA2, WARS1, TNFRSF6B, C1R, MAP3K7, ECE1, CAND2, ISG15, S1PR3, KLF11, NREP, ARHGAP45, ANKRD46, COL19A1, MYOM3, CHST9, AFAP1L1, MEF2C, RETREG1, TNFSF8, MYH8, IGSF1, SHISA2, MAPK6, PLCH2, ACTA1, STARD13, APOBEC2, FBN3, TAGLN3, LMTK3, CMKLR1, CAVIN2, COL25A1, HSPA12B, KLHL41, RTN4, COBL, CBFA2T3, RBM20, EPDR1, CCDC8, SLC2A4, ARPP21, CEACAM20, CAMK2B, N4BP3, C1QTNF3, LRRN3, CDH8, KCNJ11, PI16, CDH15, PDXK, CA5B, CEND1, F3, IL32, SLC43A2, B4GAT1, LDB2, PLEKHA3, FGF10, DPY19L1, FCN1, NPR3, TXLNB, TTC9, HRC, STAC3, PITX2, SLC25A40, PTP4A1, TRDN, CDA, FILIP1, ATP1B4, MYBPC1, LRRN1, FXYD1, KCNN3, GFRA3, XPC, SNX25, THBD, EYA1, CSDC2, MYMX, ICE2, IP6K3, RTN1, AK4, AMH, MYPN, SLC24A3, MXRA5, TFPI, CDH1, TNNC2, ADAMTS16, KCTD20, OTOG, FER1L6, TMEM182, NUDT11, EFHD2, SESN3, ANPEP, CAVIN4, NINL, CRYAB, BICRA, H1-3, RAPSN, MX2, ENO2, ZBTB46, PPP2R2C, TXNRD1, CCNG1, RPRM, NEB, DOK7, HPCAL4, TBX15, TMOD1, FHOD3, THBS3, DMPK, NELL2, MEOX2, IER3, ITGBL1, PRELP, ITGB6, ACTN3, SLN, UFM1, CXCL3, IL4R, FGF11, IGF2, PANK1, OLFML2A, PCDH10, RBPMS, SLAMF9, LAD1, SNTA1, RBM24, PTPN23, AMPD1, CRABP1, PPARGC1A, CAPN6, SHISAL1, FAM131B, PLTP, NFKBIZ, SPNS2, PRR16, FBXO3, XIRP2, MYO18B, ADGRD1, CORO6, LTB4R, SNAP91, FAM180A, ANKS1A, COL3A1, FOXO6, COPS7B, CARD10, ABR, ARHGEF3, WT1, EYA4, VGLL2, HHATL, SYNGR3, ISLR, TBC1D24, LBH, SLC23A1, PRR32, CACNB1, PPP4R4, MTURN, FST, SAMD14, SGCG, IL15RA, EPHB2, GJD2, SYNPO2L, RGS10, SOX11, PFKL, CCL20, JPH1, POLK, KCNJ2, LYPD1, GNB3, MYOZ1, ERBB3, LDB3, LMO7, GABBR1, SOHLH2, C1S, UNC45B, R3HDML, CD40, SUSD4, FITM1, MCU, ADORA1, MUSK, SLC2A1, TNNI2, CHSY1, OLFML1, ADD3, CABP1, MEGF10, TNFRSF10D, TNIP3, PPP2R2B, CASTOR2, RASGEF1B, KCNB1, CXCL5, ASB5, EREG, SLC6A13, SGCA, SUSD2, AEBP1, CCDC141, DAB1, PLBD1, KREMEN1, PRSS12, MAMSTR, RERE, ANK3, CASZ1, MYL11, PRKAG3, ODAD2, ADGRG1, MME, GRIP2, MYOG, DMD, LIMCH1, FZD2, TSPAN13, GSE1, ANGPTL4, ITGA7, MYLIP, SPIB, NRAP, JSRP1, ELFN2, CHRND, NT5E, CACNG1, TEAD4, CCL2, PVR, DLG2, ZBTB18, GANC, IKBKE, SCN5A, MYOZ2, BRSK1, RAP1GAP2, ARRDC2, DPP4, ABLIM3, TRIM63, LVRN, NEURL1, TNFAIP3, ACVR2A, EEF1A2, RIMS1, PCSK6, KIF26A, ACTC1, PDLIM3, MDM2, SERINC2, PLOD2, NRG1, TNNT3, GGT7, ITGA8, MYF5, ZAN, CCN5, IFI27, ARRDC3, FHL1, C1QTNF6, WWTR1, ICAM1, CHRD, CD248, CARNMT1, DACH1, SYPL2, UTS2R, CYTIP, CHST1, TRIM8, SGK1, REEP1, CXCL8, SPOCK1, CHRM2, KLHL31, MAP3K7CL, XIRP1, RGS7, IGSF10, MUSTN1, FSD1, IGFN1, DRAM1, FBXO10, CD3G, MYL1, SERPING1, CHRNG, FOXD3, SRRM4, PNPLA1, CTNNA3, CXCL2, HMGCS1, ITIH5, ABCG1, RGS16, RBM38, PIANP, SPATS2L, BEST3, B3GALT2, MYOCD, ATP1A1, TUBA4A, HASPIN, STK17B, IL1A, SLC35G2, TLR5, CAV3, MAFA, GAS1, NABP1, MYBPC2, COL18A1, SLC2A3, CILP, DUSP8, DYSF, PPP1R3A, PIP5KL1, FRMPD1, SFRP2, JUP, GPAT3, CACNA1S, PWWP3B, TRIM54, COL8A2, MLLT11, FAM78A, LMOD3, SMPX, THNSL2, ARHGAP20, ENPP1, THPO, PXN, CSTB, ASB16, CBLN4, ABRA, MYOD1, CPT2, ABI3BP, CARD11, CACNG4, PIDD1, MYH3, HS3ST2, EDA2R, GALNT15, SLC36A4, ISLR2, TTBK1, PYGM, ABLIM1, ABCB1, TFDP2, RND1, ABHD8, CCDC102B, LMOD2, STRIP2, ARHGAP33, CYP3A4, DSC3, SFRP4, SEMA7A, CCDC150
Column: mmc2.xls-Table_S1-Unnamed_1
Caption: differentially expressed genes, of which 234 were upregulated and 447 were downregulated (Figure 4A; **Table S1**)  Table S1. Differentially Expressed Genes after Loss of IGF2 AS

Paper: PMC7452115
